Paper: PMC9456573
Source: Rummagene, which extracts columns of genes from supplementary tables. Genes are given as human symbols even where the study used another organism, and not in the table's order.

Column: jcm-11-05049.nxml--Study_Type
Caption: **Table 2**  Characteristics and outcomes of included studiesRCCSPCSPCRCSRCT
Genes (5): ARPP21, CNTN3, CS, PC, RGN
